Gene lists read by software from the paper's tables and supplementary files (Rummagene). Names were converted to human gene symbols, whatever the organism studied; row order is not kept.

Genes (12): EDNRA, VCAN, HSPG2, IL6, FGD6, COL3A1, SERPINA3, BOLL, RRBP1, COL1A2, AGMO, ANKRD44
Column: 12920_2021_Article_1007.nxml--Nearest_Gene
Caption: In this study, we analyzed the epigenetic landscapes of **1**  IA risk associated SNPs and the associated linkage disequilibrium blocksHSPG2COL3A1ANKRD44BOLLEDNRAVCANAGMOIL6COL1A2–CDKN2B-AS1FGD6SERPINA3RRBP1

Genes (24): IL6, GULP1, RRBP1, SOX17, COL1A2, PLCL1, SGCE, TFPI, TMEM167A, COL3A1, CASD1, MEOX2, BFSP1, DSTN, MOB4, SNX5, VCAN, COL5A2, XRCC4, CDKN2B, PPP1R9A, KLHL7, PDK4, CDKN2A
Column: 12920_2021_Article_1007.nxml--Unnamed_0

Paper: PMC8210394
